Gene lists read by software from the paper's tables and supplementary files (Rummagene). Names were converted to human gene symbols, whatever the organism studied; row order is not kept.

Genes (15): AREG DUSP5 EGR3 FHL2 HBEGF HMGCS1 IGFBP2 IGFBP3 IRS2 LIF RASD1 RPL19 SOCS2 STX1A VEGFA
Column: 41598_2020_65109_MOESM6_ESM.xlsx-Sheet1-Unnamed_0
Caption: comprehensive we performed RNAseq following reduced expression of SNHG7 by RNAi. The expressions of **4**  Supplementary Table 5

Paper: PMC7244715
